Source: Rummagene, which extracts columns of genes from supplementary tables. Genes are given as human symbols even where the study used another organism, and not in the table's order.

Genes (2394): KAZALD1, MT1X, KIF26A, SPN, PARP8, FPGT, ATXN7L1, PDZD9, CABP4, ENDOD1, MED7, JDP2, SULT1A3, PCDHA10, TMEM151B, FZD7, PLEKHA1, MRC2, IGSF10, ELOVL6, BCL2L12, SLC13A2, SKA1, GEMIN8, HOGA1, CDCA4, H2BC14, TDRD7, PLCH1, ZNF486, PDZK1, ANO8, EPB41L1, PELI2, GBP4, RHBDD3, AK4, CD320, PAX8, GNPTAB, SUCLG1, INSM1, TCF7, UBALD2, IFIT3, TMPRSS2, ZNF428, HLA-DMB, EPDR1, ZNF280B, AGTR2, MCCD1, ZNF283, SIM1, GIGYF2, ANKFN1, CXCL6, PIEZO1, ATP6V1B1, MGP, WDR89, CAVIN1, HES1, GPD1, H3C6, C1QTNF4, EEF1A2, PLPPR5, SEC23B, INAFM2, MGA, RABGGTA, ADARB2, CCN3, PPARGC1A, MGAT4A, DCC, CMC1, CEBPB, EPHA2, FAM53C, ACTN3, QPCT, MIPOL1, RNASEH2C, PCDH11X, PPAN-P2RY11, HAUS2, PRR36, SMIM1, POU5F2, CDH24, ESRP1, FUT9, TFCP2L1, DUOX2, NOG, IGFBP2, SPTLC2, PUS3, FBXL6, CLCNKA, F2RL2, TPBG, RAD50, PCDH20, MAPK8IP2, TBP, NPIPB6, NXT2, FRMPD1, CD4, COBLL1, PTCH2, COQ9, ZNF287, ZNF197, ANXA13, TRMT61A, JAG2, H2AC14, MARCHF9, CYB5R3, PLXNA4, TSPAN1, HSPE1, CRB1, GGNBP2, MCL1, RNF14, CTBS, FZD5, GATM, KCNJ2, ASB5, INTS15, MFHAS1, ZNF385B, CHRNA4, TSC22D2, MYOZ1, UFL1, CENPN, ZNF536, MYL9, SLC16A14, ANPEP, FOXC1, NAB2, JUN, CACFD1, CHCHD10, UNC13C, GALNTL6, MT-ND4L, NHERF2, CYB5A, MMP23B, SLC37A2, FOXQ1, IQCH, LGI2, DMWD, CYS1, MCTP2, KIF26B, MIIP, TENT5B, ENTPD2, ZNF496, ZFP3, TRIM61, ATP2B4, ZNF454, IFRD1, PAF1, YAF2, WHAMM, RDH11, HNRNPH3, KANK4, C11orf96, COL2A1, ADM, SOCS3, SESN2, ABCF2-H2BK1, MRPS18B, STK32A, ADGRG2, LBX1, PLPP6, SLC27A2, HEMK2, ZNF57, TAP1, SERTAD1, WEE1, GAS7, TFPI2, ACP7, SPMIP1, HECA, GPAT3, MUC1, PRKAA2, SPATA31G1, SPSB1, SLIT2, AKAP19, BBC3, MDFI, HLF, LYAR, SRSF2, SIMC1, CDH6, KRT10, KREMEN2, IK, ZSCAN23, GPRIN1, SMAD7, CIMAP3, ARHGEF28, SLC17A1, TGFA, CNOT6L, PIP4K2C, RASSF1, ATOX1, CHRM4, FBXL4, ACVR1B, IFFO2, TCAIM, FCN1, OVOL1, PARS2, TSPYL5, FMO1, CA12, MELTF, ADAMTSL3, BOD1L1, SRSF5, ZFP90, SCRT2, MID2, DCAF7, APLP2, PFDN2, PLLP, HNF1A, EXOSC6, MSL3B, CTU1, NLRC5, ZFAND2A, CGNL1, MAFA, AP4S1, CALN1, SLC2A12, ZBTB2, SLC15A3, PRDM12, FRAT2, ATG14, IBTK, ZNF525, PRLR, AKR7L, DMRTA2, GPSM1, OR7G2, P2RX3, KANK3, IFRD2, P3H3, MAPK13, IL7R, ARHGEF16, ZNF48, NELFE, MYO7B, ASXL1, SPON2, H2BC21, ZNF668, H3C13, PCDH7, ERICH1, GAS2L1, PLA2G4F, FZD8, DPYS, ZC3H6, ATP5IF1, ADAM32, MASP1, H2BC3, TACR3, FAM43A, TRPC3, SULT1C2, CASR, ARC, PCDHB15, KCNJ15, AHNAK, TOM1L1, ABCA7, TMEM160, OR5AU1, FAAP20, BLVRA, TMED8, RFX7, UGT2A3, SOX11, AP5Z1, ANKHD1-EIF4EBP3, CILP2, PAFAH2, IRF6, LRIG3, TWIST1, ZC3H11D, CRLF1, KCNJ14, B4GALT1, TRPC6, ERF, SEMA5A, SLC52A2, ZNF276, PPARA, WIPF3, ISY1-RAB43, FKBP15, ZNF616, GLB1, DBNDD1, UPK3BL1, ANXA4, MIB2, RAB5C, RAB25, RAB9B, HIC1, SLC13A1, ADRM1, PAPLN, ERAP1, FAM167A, BCL2, LASP1, DMTN, CAMSAP3, DPP4, AMN, KCNK6, CLASRP, MCAM, TNFAIP6, TMSB4X, RPL11, ELL, SLC7A11, CLEC17A, DNALI1, KCNE4, EPC1, TAS1R3, ATP1A3, OR2AT4, CDS1, CACNG7, SLC44A4, RTN4IP1, TCAP, ZNF418, PCSK1N, FRAT1, LOC102724560, PIDD1, RGS4, C6, PDE7B, THRB, CDH5, COA7, CGN, SUN2, KLF9, RGS16, WNT1, PPP1R15B, CHCHD2, KRT19, SCX, NR1H4, ADAMTS7, SAFB, SNX7, PHACTR1, LAMC3, DMPK, LRRC10B, PKHD1, PRR14, DUSP9, SIKE1, GREP1, POTEI, SLC7A4, RNF43, PDXP, ARGFX, TMEM72, ZNF208, RIPK4, FAM174C, MIA, MED8, WDR86, SNAI1, ASAH1, ZNF382, HAPLN3, OR2V2, RNF125, TTC32, AIRE, TNFSF9, CHMP4A, SHOX2, B3GAT3, UTRN, RNF34, ERBB4, MYT1, STK17B, POLR1B, FTL, JAM2, ARL5B, CCNL1, RCAN3, MYO1D, CARMIL1, ADGRG1, TCEAL4, RILP, GAL3ST1, ZDHHC20, ETV5, MDC1, SAC3D1, ZNF221, OAS2, ENTPD5, PTCHD4, L3MBTL3, CSNK1G2, HDHD3, NHLRC2, MCTP1, ARHGAP33, ADAMTS9, B4GALNT4, ZNF449, GJB1, TEX54, PCBD1, MYL1, KCNH3, ASB9, RNASEK, TIMP1, EFNB2, SACK1B, MYH7B, NUDC, RASSF6, VAMP8, MCOLN2, RNF152, TSPAN15, NSG2, ZIK1, PPP1R15A, SNRK, PHAX, E4F1, DHH, ATP5F1D, NDUFA6, NUDT16, ZBTB38, ZNF841, GABPB1, SLC25A29, GTPBP3, TAF15, ZMYND8, JUND, OLIG3, ZNF224, SOST, LOC128071547, PRPS2, ANKRD1, EFNA2, OTUD1, UVSSA, WDR97, CALHM2, PRAG1, NSA2, SHANK2, ZFP62, PLK1, MACROD1, ZNF441, PTPN3, CDC25A, MECOM, BABAM2, ENPP2, TRIP6, EMSY, GPR35, HNF4A, RASGEF1B, ZNF416, PPP1R26, TMEM119, PCLAF, PTPN13, OBSL1, NACA, NUDT16L1, KLHL2, PITX1, MYBL2, ZNF607, EIF1, DUSP6, IGF2BP3, NAALADL2, CUEDC1, PDCD5, SH3BGRL3, ELP3, CKS1B, CLCNKB, SLC12A9, GREM1, MGLL, TRAPPC2, SRI, ADAMTS15, ASPH, HMGCL, RAI1, NUGGC, EPCAM, TPP1, CCN1, ZMYM3, HNF1B, RPP21, ZNF248, BAHCC1, TNFAIP2, MT-ND4, TMEM52B, FAM149A, NBL1, ATP1A1, PRR14L, EPOP, AP3M2, SNRNP35, BTBD8, ZDHHC11, MX2, DLG5, VAV3, RBBP6, ABHD6, SIPA1, OFD1, PTMS, APCDD1, ZNF268, NPC2, SH2B3, WBP2NL, CRY1, PROM1, DNAJC15, PRC1, PPID, LRRC19, HDAC7, TNFAIP3, SLC16A4, VAMP3, UTS2R, LIPG, NLRP1, SLC6A16, DNAJC9, EGR4, WNT5A, PRPF8, FAM199X, NPHS1, DDRGK1, RAB9A, TMEM236, CBR1, DGAT1, LRIF1, SYNJ1, PARP4, ZNF32, NELL2, LIF, SSC4D, DRGX, YWHAB, SEMA3D, ID1, FGD4, CTNNAL1, SBDS, SEMA6B, GAR1, COX5A, LRRC74B, TRHDE, NMNAT2, FBXO38, CPEB4, KIAA1210, ARRDC3, SLC37A4, CSMD3, NCKAP5L, MYCN, OGDHL, SCN3A, TICAM1, TMPO, SRF, ZFTA, MAF, SLF2, KCNN2, SOX17, VCF2, KLF10, SLX4IP, ZNF714, PLPP2, A4GALT, ZCCHC10, LHFPL5, AMOTL2, RHBDD1, CAMK4, HBG2, LNX2, MAP9, PKP4, DNAJB4, NCR3LG1, SAT1, HOMER1, NCKAP1L, SCIN, GEM, GRIK5, ITM2B, SYNJ2BP-COX16, CFAP263, GPD1L, FBXO33, COA6, TIGD2, GPR119, PAX3, SPEF2, EIF2S3, TMEM64, RAD51AP1, NHLH1, RBPMS2, H1-0, ENDOG, PRR15, OR7D4, STEAP4, DSCAML1, MAP7, WDR54, PPM1D, MT-CO1, CLIC5, STX3, FKBP2, LRRC4, ZBTB46, RIDA, NDRG3, PGA4, IWS1, FAM24B, GALNT11, CLDN8, CPNE3, EPPK1, CDC42EP1, LEFTY1, FAM229A, MX1, FHOD1, SDR42E1, KIFC3, MYH2, GADD45G, OR56A1, HES6, PRPH, ARHGAP18, LEF1, CD24, TMEM259, SF3B4, DIPK2A, CRB3, GPATCH4, DPYSL3, SLC39A11, ENPP4, ZNF619, PITPNA, MGAM, FXYD2, TMEM125, LYPLAL1, FPGT-TNNI3K, LRRC32, CREBL2, SRSF6, GMEB2, SP1, C1orf122, DMRTC1, CBX4, C2orf92, TEK, PHYHIPL, GINS1, ANKRD27, IFI30, C1QTNF7, TIMM23B, CASP14, ORC6, ADAMTSL4, MAMDC4, CDC20B, FRMD1, SNCA, P3H2, ZNF81, ZNF334, HAUS5, ZNHIT2, BEX2, PRR13, DOP1A, HLX, LSR, RAP2C, HEATR6, PCDHA12, GALNT10, AIG1, PPP1R18, PSMB3, KCNJ16, SIPA1L1, PDLIM2, MSANTD1, MTMR6, RPS11, DUSP1, CEBPD, PRKCZ, PCYOX1, FSCN1, IL34, MYO5B, FXYD5, CPEB2, CFAP91, NFKBIA, SEM1, LLGL2, DORIP1, PDE4C, RBM14-RBM4, ZSCAN9, DOK6, OGDH, HNRNPDL, TCEAL8, SLC17A6, MANEA, AARS1, OR2G6, PFKFB2, RNF103, LRRTM1, SERPINE1, CLCN3, BCL2L2-PABPN1, DECR2, SLC39A5, ALKBH7, CPS1, AGPAT1, GALNT17, MT2A, PSTPIP1, CFDP1, EIF5A2, WTIP, ZNF837, SLC1A3, MBNL2, HTR3B, CXCL5, SALL1, ZNF280C, TIGD4, ZNF595, ADA2, MNMIP1, NPEPL1, SPHKAP, LPCAT3, PAQR8, AP2A2, VIL1, TESMIN, CTNNA2, POTEE, TBCE, MGAT1, PREPL, CENPU, LAMP2, ETS1, FOLR1, ACMSD, KIF27, TCEANC, PCDHB12, ZNF600, NAT1, CS, RNF166, SLC30A2, OR4D9, FTSJ3, RPL27, RHOT2, GAP43, TCEAL7, NUAK2, SCT, RTL9, FHL5, TSSC4, RHOB, SEZ6L, FBLIM1, SYT17, NECTIN2, CA4, RPGRIP1L, DNAH2, REX1BD, QNG1, CHAC1, CLEC18B, NREP, PPIL1, E2F1, RSRC2, MT-ND2, KCTD12, RAB38, PIGS, ZNF385D, BEX4, ALG10B, F12, KLHL21, FHOD3, TJP2, CDH16, TBC1D3B, MTHFD2, TINCR, PLP1, NOVA2, WNT5B, NPIPA9, NFKBIZ, AMMECR1, ZNF821, MARF1, MYH7, CELSR2, MTUS1, CORO1A, ANKUB1, FJX1, SCAND1, RELT, ZNF219, NFKBIE, SLC35E3, FCRL5, TRIM73, FAM222B, SOX15, RPL36A, CLCN4, DIAPH3, RGS14, RELB, PTPRK, ZIC5, PRL, H4C15, CACNA1C, RGL2, TMT1B, SKIL, VCAN, TFAP2B, IPO8, PRKCQ, SLC40A1, ACSM3, TRIM63, EPS8L2, PHF13, SCRG1, PTGS2, AMH, RAB3GAP2, MT1M, SLC22A5, COMMD6, COL20A1, PANK4, ADORA2A, RPRD2, GIGYF1, CX3CL1, GPR37, HSPE1-MOB4, MYCL, DLGAP3, EPHB1, SV2B, TRPM5, ABITRAM, LNPEP, ZBED3, HEXD, PARD6B, METRN, ZNF528, MAOB, H3C7, MFSD6, ABCB1, RASD1, GMNN, MITF, LOC112694756, EPSTI1, DPEP1, AMIGO1, GNS, NCAN, ATG4A, PATJ, MPZL2, ING1, FBXL19, RBFOX1, HIC2, TAC1, F2RL1, ITGA9, CHGA, TMEM88, CSTB, IFITM10, C4B, GDF11, KLHL12, LEO1, ANXA11, ANO3, PIK3C2A, IDH3G, MLH3, IBA57, LMO2, TMEM121, SLC25A23, SLC6A13, LIME1, PEAK3, H2AC19, TSPAN7, PCDHGA8, HDDC2, LMO7, MEX3B, RGS8, PDK3, AP2B1, FOLH1, PRSS12, PCDHB11, KLF8, IRS1, LMTK1, SHD, DUSP5, RSAD2, DPYSL5, MRS2, NANOG, CASS4, L1CAM, MN1, CCSER1, PROSER2, ESRRG, SPATA2L, IRF2BPL, DYNLRB1, RBM3, TMEM131, CLEC19A, ABHD17A, INKA1, TTPA, THBS1, NR4A3, EVI2A, TRA2A, ARHGAP45, IFT38, ANKRD9, MINDY1, EDEM2, LONRF2, KLF4, PXDNL, ZNF628, HNF4G, ZNF703, AGPAT2, HBEGF, DCP1B, FEZF2, HAS2, BAG3, SDC2, GGT1, PRRG1, CLCN5, MAP10, APC, AKAP10, ZNF160, SGK1, PHLDA1, KCNC3, FMN1, BRD7, PPP1R1A, YRDC, FANCF, ZNF19, CTRB2, MEX3A, AJUBA, H1-10, NHLH2, TAMALIN, RADIL, HOOK1, FGF8, HOXB6, FIGNL1, KGD4, PIK3R4, TLNRD1, THOP1, OR1I1, NDUFA8, PNMA3, EPC2, RNF20, GPR143, SERPINF2, CDR2L, SH3GLB2, OMD, IL40, STXBP2, CDIN1, KLHL1, LNX1, CENPV, USP11, TRIL, SPATA13, CRYAB, SLC6A4, FOSL2, ZFHX2, ZC3H3, PCDH15, ADM5, BICRAL, MINDY2, KBTBD11, ATP6V0A4, CFAP36, MAB21L3, SEPHS2, ISG15, CRYL1, DLL4, HCN4, CEP295, SVBP, ZNF704, HYKK, PCDHA3, DRP2, NR2C2AP, CTDSPL, LACTB2, ADAT3, LIAT1, CD9, GFRA2, GNG2, HES4, SLITRK2, GGCT, ZBTB12, APOO, PRRG2, ANK3, EN2, ATP10D, SLC35F2, IRS2, IER2, EHD1, TIMM9, AATF, MAP3K21, IQGAP1, KIF13B, CDR2, MT-CO2, SPATA7, BMP3, KLHL31, SEMA4C, TMEM59L, RPS18, SLC24A1, UFSP1, COL9A2, CD37, USP32, IRF2BP1, TMPRSS4, BRINP3, SLC1A1, RALGPS1, SLC25A53, RPS24, CBR4, CHKA, MMAA, RAB30, IGF1, OCLN, NSDHL, FGFR3, CLDN5, NDUFB10, SCN4B, ALDH1A2, MT-ATP8, COL14A1, LIAS, UBE2E3, SYDE2, ARF4, CHCHD4, MT-ND5, MBD3, KIF16B, CDH15, SGK2, H3C3, JAZF1, TCEAL1, MICAL2, EMP1, PTGR1, IRF2, ST14, CRYM, TSC22D3, UGT8, RBM4, ZNF214, MT1H, OXA1L, CBARP, ZNF75A, ZHX3, RGS9BP, ATP11C, CHST6, RAB5B, ZSCAN12, CDKN2AIP, MT-ATP6, GCLM, DDN, LATS2, NPPC, PITX3, ZNF302, TENT5C, TUFT1, DGKK, JADE3, DUOX1, ZNF444, KCND2, ARHGAP8, ZFHX3, TELO2, FAM171A2, RPL36AL, C2CD4C, WFDC1, PHRF1, IFIT1, HOXD8, SENP8, NOCT, LAMTOR2, UGT3A1, SLC7A8, LUZP1, PCYT1B, USH1C, RCE1, ANKEF1, SH2D3C, CNDP2, NAPEPLD, POU3F3, FRYL, SAPCD2, WSCD2, ATG2B, SDCCAG8, CENPS, CYP2J2, HAP1, HEXIM1, RNF39, WDR88, SPICE1, ATP5F1E, RELN, PLK3, KDF1, MT-CYB, PIM1, INSYN1, BEX3, H3-7, SEL1L, TNFRSF9, EFEMP1, PPP1R17, GLI2, POLI, TNNC2, PPP2R3B, OR14J1, MAZ, ANXA1, ORMDL2, LOXL1, WFDC2, COL4A5, PTGER4, CCDC8, SLC25A25, MT-CO3, NSG1, NCF1, MPZL1, PABPN1, BTF3, CSRNP1, PCSK1, HOMEZ, CXCL14, KLHL14, ATF6B, EGFL6, NPIPA6, TSPYL2, SLC33A2, ILDR2, WASHC2C, TNFRSF4, SSPN, CTNNBL1, CDKL2, SIGLEC11, ELAVL4, ACTR8, MYLK3, ZNF438, ID3, TPGS1, CDH18, SMTNL2, KERA, IRF1, DIPK1A, GLYATL1, ATP12A, CD47, ZNF816, ASCL1, ATAD3B, DLL3, CPE, H4C5, PLEKHA7, BDH1, ARMC5, UCP2, DACT3, NDUFB9, HDAC5, LHX9, RBAK, ZNF787, CLDN19, RAB40A, RAB31, SLC16A12, WWC2, MSC, ADAM22, LOC102724250, SMIM24, MEGF6, ZNF562, SNRPE, BTNL9, SEMA6D, PNPO, NR4A1, MFAP3L, ZNF678, ACY3, ASS1, RPL21, LARGE2, DNASE1L2, S100A16, POU3F1, UGT2B7, S100A10, MAP6, PDE4B, DNAJB1, GAREM1, TMEM164, NPHS2, PAK1, PPL, LMBRD1, RNF207, CASK, USP38, TRIM36, CHMP2A, BSND, FHIP1A, HYDIN, TMEM184C, LRRC24, RPL12, CPT2, TNFRSF12A, ZNF354B, SAA2, H2AZ1, PLEKHH3, SYDE1, KIF21A, SGMS1, CTAGE8, CDK2AP2, AP5B1, CLU, CSF1, CPLX2, CNGB1, IKZF4, CLEC18A, ZNF501, MYO5C, KIAA1549L, MID1IP1, GFER, FBXL14, CXCL2, CMTM4, PRKAB1, LBH, ZBTB17, STAB1, ZNF155, KIF12, RORB, RBM47, TRIM68, PANO1, TCEAL9, RAB7A, DENND1C, H3C10, TXNIP, NR5A1, H3C8, ZNF367, MSANTD3-TMEFF1, EXPH5, MXD4, MAFG, SMOC1, MT-ND1, BACE1, GTF2E1, CELSR1, PPP1R3F, ZMYM1, ZNF503, MRPL10, SHISA9, GRIN2A, MPC2, SLC22A31, CACNA1D, CWF19L1, SLC16A1, PROB1, SEMA3G, AKAP1, SNX24, H2AC4, ZNF579, ATP8B3, GRIK1, GPR68, CDC14A, MCRIP1, JADE2, PTPN18, OR5AS1, ATP6V0E1, SHISA3, IMPG2, GPD2, PAX2, JMJD1C, ZMYND19, MRPL24, ITPR3, PDZD4, PIM3, ZNF397, TEPSIN, OR10H1, EZR, POLRMT, NAPSA, RNF103-CHMP3, DDIT4, FSTL4, PPCS, FYCO1, CNTN2, ITGA2, ZNF33B, PTPRZ1, OMG, TMSB15C, SP2, NME1-NME2, JAG1, SLC44A3, ADAMTS20, SPTBN5, BTRC, LZTS2, ERN2, STK32B, LRCH2, BICC1, LMOD3, UBALD1, BCOR, PLD6, PRX, FOXD2, SLC2A3, CD74, ZBTB1, ZCCHC18, ABCG8, BCKDHB, USP51, TMEM158, B3GALT4, TMEM169, COL27A1, ARHGAP4, LRG1, ZNF737, SQSTM1, MTM1, ALDH16A1, ZNF808, GRHL2, PPP1R3B, GPM6B, LOXL2, SBNO2, PTGER3, DNAAF19, HIBADH, ATP6AP2, ZNF462, SERPINF1, PAIP2B, FILIP1, AMDHD2, SNRPF, LRRK2, ADH1C, TRPM3, MT1F, IER5L, ABHD11, EZH1, BBS5, RECQL4, KCNG3, MARVELD2, SFRP4, NRCAM, SOX4, COA3, ZNF594, PRKCA, EGR2, XKR7, NIPA1, TAL2, SLAIN1, PXDC1, ZFTRAF1, VPS13C, ARHGEF17, SDC4, FUCA1, SPACA6, DCX, PSAP, ZFP2, DDC, SCG2, THSD7B, SORBS2, ELL2, NME3, RPS6KA6, LSM6, EXD2, OSBPL3, OTUB2, SLC25A5, COL4A6, IFNLR1, DDIT3, HTR2A, MC1R, ETV4, ATP5MF, HOXB8, XPR1, NCLN, PCDHB8, DES, NDRG1, IL1RAPL1, LDOC1, MORF4L2, EVA1B, LIPA, SLIT1, PDF, ATOH8, NHS, MAPK1, CLDN6, NMNAT3, UFSP2, WIF1, PTGDS, NBDY, NEUROG2, NDUFC2-KCTD14, IFT70A, INAFM1, SAMD5, H1-1, NABP1, RUBCNL, UGT3A2, DUSP4, RAP1GAP, RGMB, CD99L2, GDF10, INTS6, NWD1, C3, ANO10, TJP3, ENPP5, USP2, TMEM176B, DAZAP2, MLLT6, SMPDL3A, AKIRIN2, PPP1R14C, HGD, GCHFR, TAF9B, GADD45B, NPFFR1, LGMN, CSNK2B, TUBB4A, B2M, RSPH1, KCNF1, EPHA3, NPIPA1, HELZ2, SIX2, TCN2, PIERCE2, PMAIP1, SP5, FAM131C, CHST2, TFAP2A, ARHGEF26, PLP2, ARSD, CDKN2B, HBB, CLDN15, COX7A1, ACE, MRPL45, FUOM, OLFML3, USO1, AMOT, GOT2, ILDR1, MKKS, REEP5, CLRN3, PRR5, SCNN1A, PLA2G4B, ZNF229, DAB1, TMEM252, BOP1, ZNF883, BLNK, CRYBG3, SKOR1, MYOT, ARFGEF3, LRP1B, PHKB, LAT2, SPC24, NTHL1, FREM2, CLDN16, HIF3A, DOK7, SOWAHB, PTPN21, SIX5, DUSP16, GSPT2, ENO2, SMAD6, C19orf53, MNT, LY6H, CDH3, ICAM1, GSTP1, H3C4, UBA1, CACNA2D1, ATF5, MOCS1, ZNF572, SCARF2, BIRC5, NRG1, GSC, CHTF18, MBLAC2, SDE2, ZNF33A, GFI1B, ATL3, GLIS2, CHL1, TMOD2, IQCN, SLCO2A1, TIGD5, ZNF691, SPHK1, DVL1, BHMT, XIRP1, RND1, ZNF578, ALG10, MYOF, KLHL17, SIVA1, TAF1, H3C15, PIANP, LGI4, CAPN6, HDHD2, KSR2, CYSTM1, TMEM200C, ESRRB, DSG2, ARL4C, VAMP1, RAB15, PMF1, ZNHIT6, ALPL, PNPLA4, RCAN2, POTEF, ZNF343, TMEM230, UBA7, MAP3K7CL, MT1G, ZNF658, ISL1, SEMA4D, BNIP3, ZNF625, RAC3, KCTD14, PPIC, SH2B1, POU2AF1, MT-ND6, ATP5PF, NDUFS6, SCRIB, PPP1R35, TMEM176A, HSPA6, ANGPTL4, ZFP36, UBE2S, RAB17, LOC102724428, LOC122319436, ERRFI1, RNF180, OCEL1, CDK16, ZMAT3, RAB3IP, ATP1B1, PCDH17, PRSS8, REN, KLHL3, CARMIL2, KCNJ10, CLK2, THNSL1, HIPK2, LOC102723553, PCDH10, SLC3A1, HOXA7, ANO5, GLYAT, RGL3, SLCO4C1, PDXDC1, TIMM10B, IGDCC4, RND3, PPDPF, SLC12A1, MACC1, MAP2, NUTM2E, C1RL, AMACR, CCDC198, NPRL3, SLC35B4, LRP3, H2AX, NFKBIB, TCTN2, FABP3, DHRS3, TMEM178A, TCEAL5, GK, CCNK, ACSL4, KLHL13, TMEM87A, CDKN1C, TLE4, COL22A1, RNF38, TMEM212, PROX1, MINAR1, DCAF4L1, PALS1, OR7A17, MRTFB, PIK3CD, RPS27, ZNF41, LRFN4, SWT1, CAT, ELFN2, ELOVL7, MYO6, GRID2, RAB3C, NEB, FAAH2, UBXN10, C1orf115, ZNF85, SMIM10L2A, LYPD1, MATR3, ADAMTS19, TMEM35B, DPM3, TCTN3, DGLUCY, TSLIG3C, BBS10, ERLIN1, PLPP3, CFAP206, FOS, PRR15L, PDE6D, GAS1, TOX3, LYN, ERBB3, TRAF4, STARD13, FIBCD1, CCL2, PCSK5, ELAPOR2, PLA2G4A, WWC1, WARS1, MED26, MYH8, NUAK1, CCDC144A, REPS2, GIPC2, TOMM7, DSEL, ANK2, H2BC9, SLC35A5, ATRN, STON1-GTF2A1L, MCMDC2, MTHFD1, NEUROD4, SHC3, GLRA2, PLEKHG5, LMTK3, ZNF736, INA, CYFIP2, MFAP1, ZSCAN20, CACNG6, OSCP1, WDR47, FRAS1, SHROOM4, ACAP3, FOSB, KANSL2, STOM, SMIM29, CHORDC1, ARHGAP32, ZIC1, NHERF1, TMEM254, ZNF681, RBM39, SIM2, FAU, S1PR2, MAFB, OAS1, GPR155, ITIH3, SOX8, SVEP1, MED14, COMT, CPM, ETFB, PLD1, MERTK, IER5, ZACN, LRRC8A, HS3ST3A1, NCOR1, SMARCAL1, TAPBP, RAB29, CDH1, GPHN, H2AC15, CSRNP2, BCAR3, DNER, DUSP10, SCG3, TMEM151A, WT1, IKZF3, NDFIP1, IRX1, ASPHD2, SNAPIN, NELL1, WDR91, MAL, PLPPR3, HHLA2, DEDD2, CXCL8, EIF5B, ACP6, COL7A1, STMN4, ST3GAL1, GPR137C, CHP1, RRAGD, FOXA1, PFKP, SLC37A1, ACHE, S100A14, VANGL1, CLDN4, SH2D4A, PCDHA11, DDX39A, STMN2, ADORA2B, BBS12, BBS1, APOE, GORAB, GAS6, ZC3H12A, KLF16, PDZRN4, TMA7, DYRK4, GPR75, MAP3K1, ATF4, ATF3, AKTIP, CADM3, ANKRD30BL, OLFM1, KRR1, JUNB, SCUBE1, TMEFF1, ABHD14B, EBF2, PDGFRA, CYP26B1, MPC1, POU3F4, GPC2, LYSMD1, KIAA0040, EMX1, NAV2, CCN2, MKX, IFI6, ST18, ZNF585A, NLGN4X, ABCA3, PLPBP, IGFBP3, SPINT1, MYLK4, LIMD2, MAST4, MORN2, IMPA2, CTSS, IDS, OAS3, SLC19A3, ENPEP, ABHD2, TRIM11, YPEL5, CIMIP2A, SLC4A4, SP100, POLD1, ATP6V1A, KIAA0753, SEMA4G, PKN3, CHAMP1, SEC11C, PCDHGB6, ARPC3, ZNF100, NRXN2, COL26A1, PARP10, PTH2R, ZNF717, ADAMTS10, DUXA, GOT1, MED11, SHISA8, MYOM2, ATP1B2, ADH6, FREM1, MEX3D, TFCP2, KCNG2, TMEM37, XAF1, ZNF680, BCAR1, STX11, MAFF, CCDC47, C1orf210, ARRDC4, LAMA1, ACOT2, HPN, CLSTN3, MT1E, PTBP2, SRPX2, ALG13, COX4I1, ATG101, ZNF316, UBXN2B, MPP1, ZNF469, GPER1, NR2F6, RAB36, ZNF823, ALK, N4BP3, DGCR6, ONECUT1, SHISA2, MYO5A, ADCY5, CFAP97, HGFAC, RPA2, CASTOR2, SLC38A2, MT-ND3, SPP1, MIX23, SP8, PGAP4, SEL1L3, SLC7A2, MXD1, WDCP, FAM222A, ERICH5, KCNJ1, SH3BGR, FREM3, CAPNS1, LRRC8D, CLDN10, ZNF513, STEAP2, AGT, UBE2D4, CD200, OCIAD2, GRB7, PCDHGB4, DZIP1L, CHM, PDCD11, PHETA1, TMEM9B, H3C14, ATP8A1, SAMD11, ATP6V0A1, KBTBD7, MTMR12, YJEFN3, TREH, TPO, ZNF772, OPRD1, FBLN2, STX4, PCDHGA10, SAP130, POLA1, PCDHGA9, RBPMS, CUBN, MICOS13, ALOX15, JMJD6, RAB11FIP5, HOXB5, TNFRSF25, RHOBTB1, POU6F2, KCNG1, MAP7D1, FOXD1, HOMER3, ARSL, NECAB1, TMEM177, SNX29, DACH2, CTHRC1, IL21R, WDR90, LRP2, DCDC2, NR1D2, C1orf116, RAB26, CA2, P2RY11, MICALL2, C8orf48, H4C2, LAP3, PLPPR1, FGL2, SPINK5, NDUFA7, ATP6AP1, ADAM8, DRAM1, PLEKHH1, SOCS1, GUCY1B1, RGPD5, CFAP43, TMEM200B, C8orf82, PRSS35, PSTK, ELAVL3, NTN1, COL4A4, ZNF560, MIDN, NNMT, P2RX2, CNGA3, PRKACA, CLDN7, POLR2M, OXCT1, HPS3, IL1RAPL2, GLG1, RPL38, KYNU, RPL27A, CLDN3, KANSL1L, IFFO1, MAFK, GNG11, DBI, PKMYT1, PHLPP1, CTCFL, CKLF, FERMT3, PCDHGB7, UBE4A, PXK, SLC34A1, AP1M2, AMHR2, SIRT6, TCF15, ST8SIA1, EMX2, CYSLTR2, DMRT2, H3C11, C20orf203, LOXL4, ADAMTS16, PPM1E, EPB41L4A, NOMO2, JRKL, NEU1, CDHR2, GOLGA6L9, ALDH6A1, ATP5MK, PRAF2, ZNF671, S100A11, AKAP12, TCEAL3, H2AC25, PTGFR, ARID5A, PPM1F, ZNF311, SEPSECS, RAP1GAP2, CSRP1, LRRC7, FAT2, TMEM132A, NAGA, SIAE, PAQR5, FRMD6, IL15, CENPK, MAPK11, EGR3, NEFL, DNAJA4, CLEC18C, PKD1, EPHA4, UNKL, ABTB2, C17orf107, STN1, GRIA4, GFPT2, TPD52, ACSS1, DMKN, H2BW2, C4A, ZNF253, BRAT1, GARIN1A, RNF128, TNNI2, ITGAL, CXCL10, CRABP1, RRAS2, ORAI3, CCDC102A, CREB5
Column: 41467_2023_43795_MOESM4_ESM.xlsx-Data_S2-Unnamed_1
Caption: underlying pathomechanism of AR-RTD. We performed bulk RNA sequencing from multiple AGTR1-/- and ACE-/- d**2**  Supplementary Data 2

Paper: PMC10710424 (part 3 of 3)
